Paper: PMC7113609
Gene lists read by software from the paper's tables and supplementary files (Rummagene). Names were converted to human gene symbols, whatever the organism studied; row order is not kept.

Column: main.nxml--Gene_Symbol
Caption: in cancer (MLH1), metabolism (NHLRC1 and RPL22L1), and gene expression (MLH1, HENMT1, and RPL22L1) (**Table 4**)  Pathways and GO associated with the 15 gene features in PreMSImDDX27EPM2AIP1HENMT1LYG1MLH1MSH4NHLRC1NOL4LRNLSRPL22L1RTF2SHROOM4SMAP1TTC30AZSWIM3
Genes (15): DDX27 EPM2AIP1 HENMT1 IFT70A LYG1 MLH1 MSH4 NHLRC1 NOL4L RNLS RPL22L1 RTF2 SHROOM4 SMAP1 ZSWIM3

Column: mmc4.xlsx-Table_S1-Table_S1_Top_30_genes_selected_by_t-scores_based_on_the_training_set_in_each_loop_of_the_10-CV_in_TCGA_pan-cancer
Caption: Supplementary Table S1. Top 30 genes selected by t-scores based on the training set in each loop of the 10-CV in TCGA pan-cancer
Genes (26): ASXL1 CFAP20DC DDX27 EPM2AIP1 H2AJ HENMT1 IFT70A LYG1 MLH1 MSH4 NHLRC1 NOL4L PLAGL2 RNLS RPL22L1 RTF2 SDR42E1 SHROOM4 SMAP1 SPATA25 SREBF1 TNNC2 TOGARAM1 ZMYND8 ZNF717 ZSWIM3

Column: mmc4.xlsx-Table_S1-Unnamed_1
Caption: Supplementary Table S1. Top 30 genes selected by t-scores based on the training set in each loop of the 10-CV in TCGA pan-cancer
Genes (24): CFAP20DC CYB5D1 DDX27 EPM2AIP1 HENMT1 IFT70A LYG1 MLH1 MSH4 NHLRC1 NOL4L PLAGL2 RNLS RPL22L1 RTF2 SDR42E1 SHROOM4 SMAP1 SPATA25 SREBF1 TNNC2 TOGARAM1 TTI2 ZSWIM3

Column: mmc4.xlsx-Table_S1-Unnamed_2
Caption: Supplementary Table S1. Top 30 genes selected by t-scores based on the training set in each loop of the 10-CV in TCGA pan-cancer
Genes (25): CAB39L CFAP20DC CYB5D1 DDX27 EPM2AIP1 GGT7 HENMT1 IFT70A LYG1 MLH1 MSH4 NHLRC1 NOL4L PLAGL2 RNLS RPL22L1 RTF2 SDR42E1 SHROOM4 SMAP1 SPATA25 SREBF1 TOGARAM1 ZNF717 ZSWIM3

Column: mmc4.xlsx-Table_S1-Unnamed_3
Caption: Supplementary Table S1. Top 30 genes selected by t-scores based on the training set in each loop of the 10-CV in TCGA pan-cancer
Genes (25): CAB39L CYB5D1 DDX27 EIF5AL1 EPM2AIP1 H2AJ HENMT1 IFT70A LYG1 MLH1 MSH4 NHLRC1 NOL4L PLAGL2 RNLS RPL22L1 RTF2 SDR42E1 SHROOM4 SMAP1 SPATA25 SREBF1 TOGARAM1 ZNF717 ZSWIM3

Column: mmc4.xlsx-Table_S1-Unnamed_4
Caption: Supplementary Table S1. Top 30 genes selected by t-scores based on the training set in each loop of the 10-CV in TCGA pan-cancer
Genes (26): CAB39L CFAP20DC CHMP4B CYB5D1 DDX27 EPM2AIP1 FECH H2AJ HENMT1 IFT70A LYG1 MLH1 MSH4 NHLRC1 NOL4L PLAGL2 RNLS RPL22L1 RTF2 SHROOM4 SMAP1 SREBF1 TNNC2 TOGARAM1 ZNF717 ZSWIM3

Column: mmc4.xlsx-Table_S1-Unnamed_5
Caption: Supplementary Table S1. Top 30 genes selected by t-scores based on the training set in each loop of the 10-CV in TCGA pan-cancer
Genes (25): ASXL1 CYB5D1 DDX27 EPM2AIP1 H2AJ HENMT1 IFT70A LYG1 MLH1 MSH4 NHLRC1 NOL4L NUBPL PLAGL2 RNLS RPL22L1 RTF2 SDR42E1 SHROOM4 SMAP1 SPATA25 SREBF1 TM9SF4 TOGARAM1 ZSWIM3

Column: mmc4.xlsx-Table_S1-Unnamed_6
Caption: Supplementary Table S1. Top 30 genes selected by t-scores based on the training set in each loop of the 10-CV in TCGA pan-cancer
Genes (26): ASXL1 CYB5D1 DDX27 EPM2AIP1 GGT7 H2AJ HENMT1 IFT70A LYG1 MLH1 MSH4 NHLRC1 NOL4L NUBPL PLAGL2 RNLS RPL22L1 RTF2 SDR42E1 SHROOM4 SMAP1 SPATA25 SREBF1 TOGARAM1 ZNF717 ZSWIM3

Column: mmc4.xlsx-Table_S1-Unnamed_7
Caption: Supplementary Table S1. Top 30 genes selected by t-scores based on the training set in each loop of the 10-CV in TCGA pan-cancer
Genes (25): CAB39L CFAP20DC CYB5D1 DDX27 EPM2AIP1 H2AJ HENMT1 IFT70A LYG1 MLH1 MSH4 NHLRC1 NOL4L PLAGL2 RNLS RPL22L1 RTF2 SDR42E1 SHROOM4 SMAP1 SPATA25 TOGARAM1 ZMYND8 ZNF717 ZSWIM3

Column: mmc4.xlsx-Table_S1-Unnamed_8
Caption: Supplementary Table S1. Top 30 genes selected by t-scores based on the training set in each loop of the 10-CV in TCGA pan-cancer
Genes (25): CFAP20DC CYB5D1 DDX27 EPM2AIP1 H2AJ HENMT1 IFT70A LYG1 MLH1 MSH4 NHLRC1 NOL4L NUBPL RNLS RPL22L1 RTF2 SDR42E1 SHROOM4 SMAP1 SPATA25 SREBF1 TM9SF4 TNNC2 TOGARAM1 ZSWIM3

Column: mmc4.xlsx-Table_S1-Unnamed_9
Caption: Supplementary Table S1. Top 30 genes selected by t-scores based on the training set in each loop of the 10-CV in TCGA pan-cancer
Genes (25): ASXL1 ATP9A CYB5D1 DDX27 DHX35 EPM2AIP1 HENMT1 IFT70A LYG1 MLH1 MSH4 NHLRC1 NOL4L PLAGL2 RNLS RPL22L1 RTF2 SDR42E1 SHROOM4 SMAP1 SPATA25 SREBF1 TM9SF4 ZNF717 ZSWIM3
